Gene lists read by software from the paper's tables and supplementary files (Rummagene). Names were converted to human gene symbols, whatever the organism studied; row order is not kept.

Genes (161): FZD4 MATN3 FGFR2 EXT1 XYLT1 PDE4D FGFR3 VWF FBLN1 HLA-DQB1 PRIMPOL KRT85 PLS3 PRKAR1A DYNC2I1 TP63 SNAI2 IFT43 SP7 PHEX SHOX COL2A1 HPGD DMP1 FGFR1 EVC2 EXT2 GRHL2 EDA KRT1 TNNT3 NF2 SALL1 SLCO2A1 DLX6 GREM1 EDARADD OSMR EDAR PLOD2 NOG DMD MC1R TBC1D24 COL9A3 PITX1 SCN9A FKBP10 HDAC6 P3H2 GJA1 TYR SLC26A2 SHH GGCX CYP27B1 COL9A2 RETREG1 TYRP1 FMN1 LRP5 LPP AKT3 GLI3 COL11A2 PCNT SBDS KIT TMEM38B TRPV4 SERPINH1 PKHD1 SCN11A CREB3L1 MYH8 PPIB F9 F11 SPARC FBN1 GH1 COL10A1 ABCC6 COL1A2 P4HB NF1 SYNE1 NTRK1 XYLT2 IL31RA DKC1 GJB6 VDR WNT10B TSC2 OCA2 KRT9 CCNQ SLC39A5 IFT122 ADAMTSL2 PDE3A SLC45A2 LRMDA CHSY1 DSPP WDR35 SEC24D NGF TSC1 COMP PKD1 BMP1 RUNX2 MSX1 STS LMBR1 ECEL1 IKBKG FGF10 IFITM5 ENPP1 TPM2 COL11A1 TRPS1 GDF5 F8 OAT COL1A1 FERMT1 BSG GPR143 PKD2 CRTAP BMPR1B SNTB1 ROR2 PIK3R2 CTSK SLC24A5 NDN COL9A1 ARR3 IHH FGF23 FAM20C SERPINF1 SEM1 PTH1R NEK1 PIEZO2 MBTPS2 SCO2 EVC TRIP11 WNT1 P3H1 DYNC2H1 LRP4 WDR19 OPN1LW
Column: 12920_2022_1305_MOESM1_ESM.docx-1-Gene
Caption: the variants in PHEX. Primers designed for each exon are listed in Additional file **1**  Additional file 1. Supplementary materials

Paper: PMC9287957
